Gene lists read by software from the paper's tables and supplementary files (Rummagene). Names were converted to human gene symbols, whatever the organism studied; row order is not kept.

Genes (24): BMP2 BMP5 BMP6 CA2 CCBE1 CCN1 CCN2 CCND1 COL13A1 DDIT4 DNAJC15 DUSP4 EBF2 EGF EPAS1 FBXL7 HAND1 MAFA PDGFA PROK1 SEMA3C TMEM100 WNT11 ZIC3
Column: main.nxml-Table_1-gene_Name

Paper: PMC11372390
